Gene lists read by software from the paper's tables and supplementary files (Rummagene). Names were converted to human gene symbols, whatever the organism studied; row order is not kept.

Genes (99): HSPG2, HAPLN4, TMEM217, TNFAIP3, EDEM2, CST2, PSMB2, ANKRD1, IRX1, PPIP5K1, GNMT, CLDN7, CD74, CCL2, IGFBP3, PRAMEF10, IL1A, SLC33A1, COLQ, BCL2L15, LYPLA2, CCDC85A, TCEAL9, IL6, DENND2C, TM2D1, ZNF585B, LRRCC1, TMIE, AQP3, SPRN, ANXA9, CA5B, CA11, GADD45A, NFKB2, COX7B2, ARHGEF35, ICAM1, PRX, HNRNPA1L2, H2AC11, GPRIN3, MAP2K6, DOK3, TFF3, EXTL2, PTGS1, CCN2, CARD16, ALOX5AP, SERPINB5, ATP1A3, ABCG1, EPB41L4A, MUC6, SGTB, ZNF714, PLD1, S1PR4, ALPG, EIF2S1, GARIN5B, RPL21, MT1X, IL20RB, LRP1, ALDH1L2, THBS1, SRSF10, F3, TMT1A, FOSL1, HERPUD1, CASTOR2, HSPA5, ALG10, KPNA7, STC2, CNTFR, CLEC18A, PDIA3, MMP7, OLFML1, TLR6, TUBE1, SAMD9L, GKN2, ACP3, C5AR2, RAB26, CFAP44, FGFR1OP2, ACVRL1, CLDN25, SPINK5, PCK2, UBASH3B, ATF4
Column: Table_4.XLSX-Sheet1-Gene_Symbol
Caption: Summary of significant differentially expressed genes at 12 hpi  Click here for additional data file

Genes (300): TOX3, ZNF836, PC, PPP1R2, ATG10, ZNF699, IFT80, OR51B5, STC2, PPARA, ARID4A, PMS1, GUCA2B, TMT1A, TMEM260, SPTLC3, GALR2, ITGB4, SCIN, CHRM1, PTGR2, F11R, MYO5C, WDHD1, SBF2, THBS1, CCN5, ENTPD7, RPE, ELOVL3, EXOC6B, CREB3L3, SERPINE2, DKK1, IQGAP2, ZNF114, PARP9, MIMS2, TMEM92, CBX5, OPN3, ZMYM3, HSPA2, GKN2, SPOCD1, RAB26, ERMP1, GSTA4, SLX4IP, DPH6, DCAKD, IGFBP1, ATP2B4, UNC13B, GLT8D2, PSMC4, EPS8L3, PATJ, APPL1, APOBEC3C, IL10RB, GPRIN3, CREB1, CHKA, TNFAIP3, SLC7A7, PGPEP1, ALOX5AP, ZDHHC14, DOCK11, BAZ2B, EIF2S1, SKAP2, EEPD1, JUN, SPC24, SLC35A1, HSPA1A, SLF1, ATF7IP2, ACSM3, TAF13, HSPA5, KRTAP9-8, PDK4, FAM241B, SAMD9L, SLC51B, LUZP2, MTERF2, NREP, MBOAT1, FOXQ1, UBASH3B, PROS1, NFIA, CRY1, SLC25A23, SOS2, ERBB3, ARSG, RPL31, SCARA3, PBXIP1, MMP7, YJU2, CETN3, B4GALNT2, GDF2, MYO1G, TUT4, IL20RB, RSPH1, SPINK5, ACBD4, NIPSNAP1, UAP1L1, CADPS2, DZIP3, H2BC9, TOP6BL, TMEM37, MAOB, GTPBP4, GADD45A, PPIF, PPFIBP2, ZNF362, FOSL1, TNFRSF21, NEDD4L, ABCC3, LPCAT4, SLC45A4, EHF, PIK3C2B, SLC44A2, TM4SF1, BCL2L15, ZNF165, PTPN6, CCN1, ZFP90, RAB3IL1, MAP2K6, ZIC5, SEMA6D, MT1X, CYFIP2, DHRS3, PPL, ELAPOR2, MYLK3, FXYD3, LXN, GPR20, DENND2C, BMAL1, TMCC2, FNIP2, RMND1, ZNF385A, ANXA9, IL1A, NFKB2, HACD4, NFKBIB, IRAK1BP1, PRIMPOL, SLC11A2, ECH1, TMCC3, NLK, IGFN1, ABL2, COL4A5, USH1C, ZNF680, HSPA1B, MINDY1, RAET1E, ATF4, ELF3, TNFRSF12A, DGCR8, GRB7, TNS2, SAMD9, KBTBD7, EEIG2, HNMT, GLCE, ADGRG6, ARMC5, NEXN, ORC6, RNF214, CLDN7, SLC12A6, GRIK5, ACACA, CA11, GXYLT2, CPS1, MMUT, HECW1, MKNK2, IL6, F3, ANKRD1, TJP3, KCNH5, EFCAB13, RHOT1, ADSS1, CRISPLD2, DRGX, CLCN4, FKBP7, MIPOL1, GRAMD4, SCAI, PDE7B, SPATA6L, LANCL2, FZD10, HORMAD1, VIPAS39, SLC30A1, ETV4, OPHN1, ACTN3, TRIM6-TRIM34, SSBP2, THRA, CCN2, TBC1D5, MYRF, ZBTB20, PLCE1, CKMT1B, ZMYND8, R3HDM2, NUPR1, NR1D2, BTBD2, OMA1, FST, CELSR2, PLD6, RRAGC, PLD1, MAP2K3, KIR3DL2, ICAM1, TFB2M, OLFML2A, STX3, ZNF37A, SLC25A12, ACAD10, AMIGO2, NICN1, TSPAN1, EPB41L4A, ALDH6A1, SMIM14, MED10, PIEZO2, MAML2, SERPINB8, IFITM1, RPL39L, PDE8B, SORL1, HBEGF, FIG4, VIPR2, PIBF1, RELT, UBXN2B, IGFBP3, FAXC, HS6ST3, P3H2, MPZL2, DUSP19, TM4SF4, KSR1, H2AC4, PLK2, TLCD1, CHEK2, CCDC74B, NBEAL1, LAMA1, C1orf116, SELENOP, GEMIN8, CALHM3
Column: Table_3.XLSX-Sheet1-Gene_Symbol
Caption: during the early stage of infection. A set of 306 genes at 6 hpi (**Supplementary Table 3**)  Summary of significant differentially expressed genes at 6 hpi  Click here for additional data file

Genes (34): FOSL1, STC2, SAMD9L, RAB26, EPB41L4A, THBS1, MAP2K6, CLDN7, GADD45A, IL6, TMT1A, BCL2L15, CCN2, GPRIN3, TNFAIP3, MT1X, F3, ICAM1, DENND2C, ANXA9, ATF4, EIF2S1, SPINK5, IL1A, PLD1, IGFBP3, GKN2, MMP7, ALOX5AP, ANKRD1, IL20RB, HSPA5, CA11, UBASH3B
Column: fgene-11-585203.nxml--Gene
Caption: later time points were comparable to or higher than those at earlier time points (**Table 1**)  Differentially expressed genes of A549 infected with Burkholderia pseudomallei at 6 and 12 hpi in contrast to control cells (0 hpi)Unfolded protein responseEIF2S1HSPA5ATF4Inflammatory responseSPINK5MAP2K6IL20RBTHBS1TNFAIP3IL6IL1AALOX5APGKN2F3NFκB2Cell migrationANXA9CLDN7ICAM1UBASH3BSAMD9LCTGFApoptotic processGADD45AFOSL1MT1XBCL2L15IGFBP3Regulation of transportRAB26ANKRD1STC2DENND2CPLD1G protein-coupled receptor signaling pathwayPPYR1GPRIN3Cytoskeletal protein bindingEPB41L4AZinc ion bindingMMP7CA11Methyltransferase activityMETTL7A

Paper: PMC7753206
